Gene lists read by software from the paper's tables and supplementary files (Rummagene). Names were converted to human gene symbols, whatever the organism studied; row order is not kept.

Genes (17): PGC, SI, TBP, CCKAR, ATP1A1, CELA2A, SLC1A1, SLC2A1, CELA1, PGA5, CCK, PNLIP, SLC1A4, HPRT1, ANPEP, SLC2A2, AMY2A
Column: 12864_2018_Article_4592.nxml--Gene
Caption: from previously published studies in chickens or designed using NCBI primer tool (https://www.ncbi.nlm.nih.gov/). Table **2**  Sequences of primers used for quantitative real-time PCRATP1A1AMY2AAPNASCT1B0ATbo,+ATCAT1CAT2CCK1RCCKCELA1CELA2AEAAT3GLUT1GLUT2LAT1PGA5PGCPepT1PepT2PNLIPrBATSIy+LAT1y+LAT2HPRT1TBP

Paper: PMC5859539
